Paper: PMC7333849
Gene lists read by software from the paper's tables and supplementary files (Rummagene). Names were converted to human gene symbols, whatever the organism studied; row order is not kept.

Column: CAM4-9-4836-s001.docx-0-Antigen
Caption: Table **S1**  Table S1  Click here for additional data file
Genes (13): CD4, MSH6, CD8A, CD274, WT1, BAP1, CD68, MSH2, TNFRSF8, PDPN, MLH1, PMS2, TP53
